Paper: PMC12820075
Gene lists read by software from the paper's tables and supplementary files (Rummagene). Names were converted to human gene symbols, whatever the organism studied; row order is not kept.

Column: 41467_2025_67308_MOESM1_ESM.pdf-0-Unnamed_1
Genes (6): ESRRB, GATA6, PDGFRA, POU5F1, SOX17, SOX2
